Paper: PMC7131892 (part 190 of 222)
Gene lists read by software from the paper's tables and supplementary files (Rummagene). Names were converted to human gene symbols, whatever the organism studied; row order is not kept.

Column: NIHMS1554664-supplement-Sup_DataSet_6.xlsx-GO_Neuron_SCZ-Unnamed_14
Genes (264): AADAC, ABCC3, ABCC8, ACHE, ACOT8, ACSBG1, ACTB, ACTN2, ADGRF5, AFG3L2, AGO1, AKAP6, AKT3, ALDH7A1, ANK3, AP1B1, APEX1, ARFGEF2, ARHGEF2, ARHGEF5, ARID1B, ARID4A, ARPC3, ASIC2, ATG5, ATP11B, ATP2A2, ATP2B1, ATP9A, B4GALT1, BAG4, BAG5, BIRC5, C8B, CACNA1S, CACNB2, CAD, CAMK1D, CAMK2B, CAT, CBX1, CD40, CD79B, CD8A, CDC42, CDK14, CDK2AP1, CENPA, CERS4, CHFR, CHRNA5, CHRNB2, CHURC1-FNTB, CKAP2, CLTCL1, CPEB1, CS, CSK, CTDNEP1, CYB5R3, CYP2W1, DAG1, DAZL, DEPDC1B, DGAT2, DHODH, DMPK, DNAH1, DNAH8, DNAI1, DNAJA1, DNAJC2, DNM1, DNM2, DRD2, DVL1, EFEMP1, EGFR, EIF2B1, EP300, EPB41L2, EPC2, ERRFI1, ESRP2, EXOSC3, FAR2, FAS, FBL, FGF10, FLT3LG, FOXO3, FOXP1, FXR1, FYN, GABBR2, GABRB3, GALC, GBE1, GCH1, GIP, GJA1, GLI2, GMDS, GRIN2A, GUCY2D, HIP1R, HIPK2, HMGA2, HNRNPC, HSPD1, IFNA5, IFNE, ITGA6, JMJD6, KCNH2, KCNK2, KCNQ1, KCTD10, KDM3B, KDM4C, KDR, KIF22, LIPM, LRP6, LRRC8A, LRRK2, LRSAM1, LUC7L, MACROH2A1, MAGI3, MAN2B1, MAP2K4, MAP4K2, MAPK1, MAPK3, MAPT, MARK2, MARK3, MED24, MED28, MEF2C, METTL16, MGAT1, MGAT5, MKS1, MLC1, MPC1, MUSTN1, MYH7B, MYH9, NAV3, NBN, NCK1, NDUFS8, NEDD4, NEU2, NFKBIA, NME5, NMT2, NOSIP, NPR2, NR1H4, NR4A2, NRP1, NRXN3, NSF, NSFL1C, NTSR1, OAT, OPTN, PARD6A, PCDHA6, PCM1, PCSK5, PDE4D, PDGFRL, PGAP1, PHOX2B, PICALM, PIK3C3, PINK1, PLD1, PLEKHA1, POLD1, POLR1A, POLR3E, PPARGC1A, PPP1R1B, PRDX5, PRKCZ, PSEN1, PTBP2, PTEN, PTK2B, PTPRU, RAB21, RAB31, RALBP1, RBBP5, RC3H1, RC3H2, RCAN3, RHBDF1, RORA, RPGRIP1L, RPS6KB1, RTN4R, SACK1D, SALL1, SATB1, SEC14L2, SEC61B, SEL1L, SLC39A5, SLC44A1, SLC4A11, SLC4A9, SLC7A14, SLC8A3, SLC9A2, SMARCC2, SNCAIP, SNTA1, SPA17, SPCS3, SRF, SRP54, STAT1, STK11, SYNE2, SYT1, SYT13, SYT4, TBC1D15, TESC, THRAP3, THUMPD2, TIMELESS, TKFC, TLR2, TM6SF2, TPH2, TRAP1, TRAPPC3, TRMT2A, TSHZ3, TTC21B, TTLL4, TWSG1, TYR, UBQLN4, UFD1, UNC119B, USP2, USP36, VPS36, VRK1, VRK2, WNT5A, XRCC5, XRCC6, ZNF365, ZNF451, ZW10

Column: NIHMS1554664-supplement-Sup_DataSet_6.xlsx-GO_Neuron_SCZ-Unnamed_15
Genes (250): ABCB11, ACD, ACMSD, ACP3, ACSM2B, ACTL6A, ACTR2, ACVR2A, ADCY3, AGO1, AKAP6, AKAP9, ALDH1A2, ALG8, AP1B1, AP3D1, APOC2, AQP9, ARL3, ARSA, ASNS, ATF4, ATP2A2, ATP9A, B4GALNT3, BACH2, BBS2, BCL11B, BIRC3, BRD1, CACNA1A, CACNA1D, CACNA2D2, CAD, CALM3, CAMK2B, CCAR1, CDC42, CDC73, CDKN1A, CDKN1B, CEMIP, CENPM, CHMP4B, CHRNA4, CHRNA5, CLCN3, CLEC16A, CNEP1R1, CNOT2, COPZ1, CPAP, CREB1, DDC, DDX11, DGAT2, DLX1, DNAH8, DNAH9, DNM2, DRD2, DRD4, DUS2, EEA1, EFTUD2, EIF2AK1, EIF2B4, EIF2S1, ELOVL1, EPHA6, EPN2, ERCC2, ERO1B, EYA2, FASTKD2, FCGR2B, FGF21, FGF8, FGFR1, FGFR3, FOXF2, FOXO3, FOXP1, GATA4, GLRA1, GPC1, GPX1, GRIN1, GUCY1A1, GUCY1A2, HAGH, HIF1A, HMGB2, HSCB, HSP90AB1, ICE2, IDH3B, IFNA10, IFNA16, IFT25, IFT81, IK, IP6K2, KCNQ2, KDM3A, KIF16B, KIF20A, KIF22, KLC3, KMT2A, LCAT, LIMCH1, LIN7B, LIPC, LONP2, LRCH4, MAN1A1, MAPK1, MAPK3, MAPRE3, MAPT, MARK3, MBOAT7, MCOLN3, MED1, MED13L, MEF2C, MFAP2, MOXD1, MSH6, MTAP, MUSK, MYH7, MYLK, MYO1E, NAA16, NCK2, NCOA1, NDC80, NDUFS7, NEDD4L, NEU2, NFE2L1, NFKBIA, NOD2, NR1H2, NR1H4, NSD1, NSUN2, NUCLEOLIN, NUP133, PAPOLA, PCDHGA2, PCLO, PGLYRP1, PHF24, PHPT1, PIK3C3, PKP2, PNPLA2, POLD1, POLDIP3, POPDC1, PPP1R15B, PPP3CC, PRDM16, PREX2, PRKCH, PRKCZ, PRKD1, PRMT5, PROX1, PSEN1, PSMA4, PSMB1, PSMG3, PTGIS, PTGS2, PTN, PTPRC, RABGAP1, RABGGTB, RANBP1, RANGRF, ROR2, RORA, RP1, RPS6KA2, SFRP1, SHOC2, SLC13A5, SLC16A10, SLC27A6, SLC39A6, SLC8A3, SLC9A1, SLC9A2, SMARCA4, SMARCD1, SNTA1, SNX1, SOS1, SOX2, SOX6, SPI1, SPTBN1, SPTLC2, SQLE, SRF, ST3GAL3, STXBP2, SUDS3, SUMO1, SYK, TBP, TEC, TGFBR1, TGFBR2, TGFBR3, TJP2, TMEM161A, TNC, TNFAIP3, TPRKB, TRAF4, TRPM4, TRPV4, TSG101, TTLL1, TTLL7, UBA6, UBXN7, UNC13B, USP13, USP6, UTP6, UXS1, VCP, VPS35, VPS37A, VPS37B, VRK1, WASL, WDR81, WIZ, WNK1, WNT5A, XBP1, YBX3, ZBTB1

Column: NIHMS1554664-supplement-Sup_DataSet_6.xlsx-GO_Neuron_SCZ-Unnamed_16
Genes (247): ABCD3, ABI2, ACADVL, ACR, ACSM2B, ACVR2A, ACVR2B, ADAM22, ADCY1, ADCY8, ADORA1, AGL, AHCY, AKAP6, ALDH5A1, ALMS1, AP1G1, AP3D1, APOC2, APP, ATP2A3, ATP6V0A1, ATXN7L3, B4GALT1, BAG5, BAX, BID, BLK, CACNB1, CACNB2, CASP8, CD4, CDKAL1, CHRD, CHRM4, CHRNB2, CNN2, CNOT1, CNOT6, CORO1A, CRTAM, CTDNEP1, CTNNA2, CTSA, CUL9, CYTH2, DAPK2, DDX11, DLG4, DNM1, DOCK2, DRD4, DYNC2I1, DYRK2, EDEM3, EFNA2, EIF2B2, ELAVL1, EMX1, EPB41L2, ERCC8, ERLIN1, ETFB, EYA2, FAF2, FAR2, FGF10, FKBP1A, FNIP2, FOXP2, FSCN1, FSTL4, GABRA2, GABRG2, GATA2, GCNT3, GFI1, GGPS1, GLI2, GLRA1, GLUL, GTPBP1, GUCY1A2, HAAO, HBEGF, HIF1A, HRH2, HYAL2, IFNA2, IFT81, ING3, INHBA, IRF5, ITGA8, ITGB5, JAK2, JARID2, KANSL1, KARS1, KCNA5, KDM5B, KIF20B, KIF3B, KIF3C, KPNA3, KRR1, LRP1, LRRK2, MAK, MAN2A1, MAP3K11, MAPK1, MAPK15, MAPK3, MAPT, MARK2, MEAF6, MED20, MEF2C, METAP1D, MGAT4B, MGLL, MINDY2, MIPEP, MKKS, MON2, MSRA, MTG1, MTHFD1, MTMR4, MTSS2, MVB12A, MYLK2, MYO15A, MYO9A, MYOD1, MYOT, MZT2A, NAALAD2, NANOG, NCALD, NCAPH, NFKB1, NFYC, NR1H3, NRXN1, NUAK1, NUCB2, NUDC, NUMA1, NUMB, OSBPL3, PACRG, PALS1, PARK7, PCNA, PDGFB, PIAS1, PIAS2, PIAS3, PITPNM2, PKP2, PLEKHJ1, PLEKHM2, PLXNA1, PNMT, PNPLA1, POLR3F, PPM1A, PPP2R5A, PPP5C, PROX1, PSMA4, PSMC4, PTN, PTPRC, PUM1, RAB21, RAB3GAP1, RAD1, RANGAP1, RARG, RECQL5, RELB, RELN, ROCK1, RPTOR, RTN4, SAP30L, SDHB, SEC24B, SETD6, SHLD2, SHOC2, SLC13A3, SLC22A17, SLC25A16, SLC25A17, SLC25A33, SLC2A1, SLC34A1, SLC35D1, SLC39A4, SLC44A1, SMOX, SMPD3, SNAP91, SNCA, SNF8, SNRNP40, SNTA1, SORBS3, SPI1, SPOUT1, SRCAP, SRF, ST18, ST8SIA6, STN1, STOML2, STX7, SUPT20H, TBC1D1, TBC1D10A, TBC1D5, TCF7, TCP11, TEKT3, TNFRSF1A, TNNT1, TNRC6B, TP53INP2, TP63, TRIO, TTLL8, TXK, UBE2B, UBR1, USP28, USP33, VPS35, WDR82, WNK1, YRDC, YWHAE, ZBTB7B, ZW10

Column: NIHMS1554664-supplement-Sup_DataSet_6.xlsx-GO_Neuron_SCZ-Unnamed_17
Genes (234): ABCC9, ACD, ACO1, ADCY2, ADCY8, ADD2, ADPRS, ADRA1A, AGA, AGAP3, AGBL3, AGO3, AHCY, AKAP5, AP3B2, ARCN1, ARID1A, ARID1B, ATP12A, ATXN3, AXIN1, BAX, BBS4, CATSPER2, CBFA2T2, CCL21, CCT4, CD34, CD3D, CDC20, CDC42, CDIPT, CEMIP, CENPF, CENPT, CHRNA10, CIT, CKAP5, CLEC4M, CLTA, CLU, CNEP1R1, CNTF, COASY, CSMD1, CTDP1, CTNS, CUL7, DDX11, DERL2, DLG1, DLG2, DLG4, DNAJA3, DNM2, DNMT3A, DOP1A, DOT1L, DPYSL2, EFEMP1, EHD3, EIF2B4, ELOVL1, ELOVL4, EP300, EPO, ESR1, EVI5, EXOSC9, EZH2, FER, FGF1, FGFR1, FLT4, FOXI1, FOXO3, FSCN1, FYB1, FZD1, GABARAPL2, GABRG2, GAPDHS, GCDH, GLUL, GNB4, GSN, GSS, HADHA, HIF1A, HIPK2, HOXB3, HP1BP3, HSP90AA1, HSP90AB1, IFNA1, IFNA6, IFT57, IL6, ISL1, ITGA6, JAK2, JSRP1, KAT5, KAT8, KDM3B, KIAA0586, KIF16B, KIF2A, KIF3B, KITLG, KLC1, LAMP1, LARP4B, LIPE, LIPF, LRRC8E, MAPK3, MAPK9, MAPRE3, MARK2, MARK3, MBD2, MBD3, MDM2, MED1, MED13, MGAT5, MKKS, MMP9, MPND, MSX1, MTHFD2, MVK, MYH7, NAT10, NCKAP1L, NEDD4, NEURL1, NFATC1, NPR1, NPR2, NR2E1, NR4A2, NRIP1, NUS1, OSBPL3, P2RX1, PABPC1, PARK7, PCBP2, PCDHB2, PDCD6IP, PDE12, PDF, PHACTR1, PINK1, PKLR, PLA2G10, PLCL2, PLXNA2, POPDC1, PPP1R16B, PPP1R3B, PRKCZ, PRKD1, PSEN1, PTPN22, PTPN3, PXN, RAB10, RAB29, RAD50, RANGAP1, RC3H1, RDX, RHOA, RNF180, RNF2, RNF38, RPS6KB1, RPTOR, RRP9, SCARB1, SCN7A, SEC16B, SEMA6D, SFSWAP, SIPA1L3, SIRT4, SLC1A3, SLC39A12, SLC7A10, SLC9A5, SNCA, SP140, SPAG9, SPAST, SRF, SRI, ST6GALNAC6, STRA6, STRN, STT3B, SULF1, SUMO1, TACR2, TBC1D1, TIMM9, TLR9, TM9SF4, TMC2, TNFSF13, TNIP3, TOLLIP, TP53BP1, TP53INP2, TRIB2, TRPA1, TRPV4, TUBGCP6, TWSG1, TXLNA, TYROBP, TYW5, UAP1, UBQLN4, UBR1, UNC119, VPS35, VPS37A, WNT5A, ZDHHC21, ZFPM1, ZNF365

Column: NIHMS1554664-supplement-Sup_DataSet_6.xlsx-GO_Neuron_SCZ-Unnamed_18
Genes (233): ACADVL, ACBD3, ACOT2, ACP3, ACSM2B, ACTN1, ACTN2, ACVR2B, ACVRL1, ADCY5, ADCYAP1R1, ADORA1, AHSA1, ALCAM, ANKRD27, APOB, APOC2, APP, ARHGEF7, ASIP, ATP2A2, ATP2C1, ATP5F1D, ATRN, B3GALNT1, BAX, BBS4, BRD8, BRINP1, C6, CAPN2, CBX4, CHMP2A, CHMP6, CHRM3, CHRNA5, CLEC16A, CLN5, CNGB1, CNOT1, CNOT2, COL11A1, COMT, CPSF1, CPT1A, CRTAM, CTCF, CTDNEP1, CYLD, CYP2W1, DCAF8, DLG1, DNAI4, DNMT3A, DOCK4, DRC9, DRD2, E2F1, EDEM3, EDN1, EIF5, EPHA4, EPS15, ERBB2, ESR1, FDPS, FNTB, FOXL1, FOXO3, FOXP1, FSCN1, GABRG1, GATAD2B, GPAM, GRAP, GRHL3, GRIN2A, GRTP1, GUCY1A1, H3-3B, HCN3, HCN4, HELB, HES1, HIBADH, HMOX2, HNF1A, IFNA10, IFNA7, IFNA8, IFT172, IGF1, IHH, IKBKB, IMPDH1, IQGAP1, IRF4, ITCH, ITGA8, JADE1, JAK2, JMY, KCNQ2, KDELR1, KDM4B, KIF16B, KIF17, KIF2A, KLC1, KLC3, KMT2A, KYAT1, LAMA5, LRP1, LRRC8C, LTBP4, LTF, MAP2K4, MAPK1, MAPK8IP1, MAX, MED18, MEF2C, METTL16, MGAT4B, MGRN1, MIB1, MIMS2, MKKS, MMP25, MOCS1, MTHFD1, MTPAP, MYH9, MYLK, MYO15A, MYO9A, NAA11, NABP2, NAGK, NCOR2, NDUFA6, NKX2-2, NMU, NOTCH1, NPR2, NRCAM, NSF, NSFL1C, NTSR1, NUCLEOLIN, NUDC, PADI2, PAPPA2, PAX7, PBX1, PCDH15, PCDHB3, PDE4B, PDE4D, PEMT, PFDN4, PID1, PKM, PLD1, PLOD1, PMVK, PNLIPRP1, POLR1A, POPDC1, PPARG, PPARGC1A, PPP2R5D, PPP3CA, PPP6R3, PSEN1, PTEN, PTK2B, PTPN21, RAB27A, RAB29, RBBP5, RIF1, RNF2, ROCK1, ROS1, RPH3A, RPS6KB1, RRAGD, RUVBL1, SELENOS, SERPINE2, SESN1, SHMT2, SIKE1, SLC27A5, SLC30A6, SLC41A1, SLC44A1, SMAP1, SMARCD1, SMDT1, SNF8, SOS1, SP140, SPACA1, SREBF1, ST8SIA4, STAG1, STAT6, STON1-GTF2A1L, TACR2, TBX2, TGFBR1, TINF2, TLN1, TNKS2, TOB1, TRIP4, TRMT61A, TTL, TUBG1, TUBGCP6, U2AF2, UBQLN1, UFD1, USP28, USP36, UTP25, UTS2R, VCP, ZDHHC8, ZW10

Column: NIHMS1554664-supplement-Sup_DataSet_6.xlsx-GO_Neuron_SCZ-Unnamed_19
Genes (233): ACAD10, ACAT2, ACIN1, ACTL6B, ACTN2, ADCY1, ADCY6, AGBL2, AGO3, AKAP6, AMPH, ANKRD27, AP3M2, APBA1, APOH, ARID1A, ARID5A, ARSA, ATAD5, ATF4, ATP11A, ATP13A2, ATP1A3, ATP2A1, B3GALT1, BAX, BID, BLOC1S2, BRINP1, CAD, CAMTA2, CASP8, CBX5, CCDC126, CCNA2, CD74, CD8B, CDC23, CDK2, CDK8, CDKN2A, CHAT, CHD1L, CHMP1B, CHMP5, CHRNA3, CLIP1, CLSPN, COASY, COMT, CREB1, CTNS, DDB2, DDX20, DHPS, DLG1, DMAP1, DMPK, DNAH3, DPYSL2, DRD2, DRD3, DSTYK, DTNA, DUS2, DVL3, DYNC1I2, ECE1, EDEM2, EEF2KMT, EFEMP1, EGR1, EIF2AK2, ELOVL3, ENDOU, ENY2, EPB41L2, EPB41L3, ERCC8, ERRFI1, EVI5, EXOC4, EXOSC2, FANCI, FGF12, FGF20, FGF7, FOXP1, FRMD4B, FXR1, GABRB1, GATA6, GFPT2, GLG1, GSK3B, GSTP1, GSX2, GUCY1A1, HADHA, HEATR1, HMGA2, HMGB1, HTR1A, HYDIN, IFNA14, IFNA2, IGF2BP2, IL6R, INAVA, IPO11, ITGA4, ITGB1, ITPKB, JAK1, KANSL1, KCNJ11, KDM2B, KDM4C, KDM6B, KIF16B, KIF3A, KMT2A, KTN1, LIPN, LRRC8D, MACROD1, MACROH2A2, MAN1C1, MAP2, MAP2K4, MAPK3, MAPK8, MAPKAP1, MARVELD3, MASP2, MED1, MED28, MEF2A, MGAT5B, MINDY1, MSX2, MYH7, NDRG4, NME5, NNAT, NR4A2, NRP1, OS9, OTUB2, P2RX3, PCDHB6, PCM1, PCSK4, PDCD6IP, PDGFB, PDYN, PFDN4, PGGT1B, PHACTR1, PJA2, PLCZ1, PLD1, PNPLA3, POLB, PPARGC1A, PPAT, PPIP5K1, PPP1CC, PPP1R7, PRELID1, PRKCZ, PRMT7, PSMB10, PTBP1, PTGS2, PTPN18, PUM1, RABGAP1L, RALBP1, RAPGEF3, RASA1, RDH11, RPGRIP1L, RRAS, RUFY3, RUNX1T1, SACK1D, SCFD1, SCN1A, SEMA6A, SETD1A, SF3B4, SHH, SHPRH, SLC35H1, SLC37A2, SLC39A14, SLC39A8, SLC8A3, SMG7, SNAP23, SNCA, SPAG16, SPI1, SRI, ST3GAL5, STN1, SYNGR4, SYT5, TAF4, TEK, TFAP2A, TLN1, TLX3, TNPO2, TRAPPC3, TTLL5, TUBGCP6, UGDH, UGGT2, USP13, USP2, VDAC3, VMA22, VPS4A, WASF3, WASL, WDR91, WHAMM, XPNPEP3, YKT6, ZC3H8, ZNF35

Column: NIHMS1554664-supplement-Sup_DataSet_6.xlsx-GO_Neuron_SCZ-Unnamed_20
Genes (226): AACS, AAK1, AARS1, ABAT, ACAT1, ACVR2A, ADCY1, AGO3, AGO4, AKAIN1, ALDH1A2, ALDH2, ALG14, AMPH, ANK3, ARHGEF2, ARID5B, ARK2C, ARPC5, ASAH1, ASH1L, ASPH, ATP1A2, ATP4A, ATP6V1G1, ATXN3, AXIN1, B4GALT6, BABAM2, BAMBI, BATF, BCL9, BECN1, BUB1B, CALY, CAMK2B, CARD11, CASP2, CBX1, CCNA2, CCSAP, CCT4, CD274, CD74, CDC42, CDHR5, CELF3, CENPT, CEP290, CHMP6, CHRNA3, CHRNB2, CIB2, CLU, CNEP1R1, CNN2, COL3A1, COX6B1, CP, CRIP1, DCN, DDHD2, DGUOK, DIAPH1, DIMT1, DLG1, DLG4, DMXL2, DNAI3, DNAJA2, DNAJA3, DNAJC3, DNAJC8, DNAL4, DNM1, EDEM1, EGFR, EHHADH, EIF2B3, ENY2, EP300, EPAS1, EPB41L3, ESR1, EZR, F7, FANCD2, FCF1, FER, FLRT3, FNTA, FOLH1, FOXF2, GABPA, GABRB3, GAL3ST3, GCC2, GJA1, GRIN2A, HAMP, HPS1, HSD17B4, ICE1, IFNA13, IFNA7, IGHMBP2, IL11, INSIG2, IREB2, IRF3, ITCH, JAK1, KCNN2, KIF17, KIF22, KIF27, KLF1, KPNB1, LAMTOR2, LCMT2, LIPK, LRCH4, MAPRE3, MAST4, MED10, METTL16, MGAT2, MGLL, MTHFD1L, MYLK2, MYOD1, NCAPD3, NCBP3, NCF4, NCOA6, NDUFA13, NEDD4, NEDD4L, NIN, NIP7, NLRP2, NME6, NOD2, NPHP1, NPR1, NRCAM, NRG1, NRP1, NSFL1C, NUCLEOLIN, OAZ1, OPRM1, ORC6, PACSIN2, PCDHB7, PFN2, PHOX2A, PINK1, PMM2, PPARGC1A, PPP1R16B, PPP2R2C, PPP2R5D, PRKCD, PRMT1, PSEN1, PTGS1, PTK2B, PTN, RAB11FIP5, RAMP3, RANBP2, RASGRF1, RCAN3, RNF31, RPA2, RTN4, RUNX3, RUVBL2, SCARB1, SGSM1, SHLD3, SHMT2, SIN3B, SIRT1, SLC22A7, SLC30A7, SLC32A1, SLC39A5, SLC9B1, SLK, SNAP23, SP140, SPEN, SPG21, SPTBN5, SRCAP, SRPK2, STRN, SUFU, SULF2, SYT1, TDG, TDP2, TEX10, THRB, TLR2, TMC2, TMED2, TOE1, TP63, TRMT2A, TRPC4, TTBK2, TTC28, TUBB2A, TUBG2, TUBGCP4, UBE2K, UQCRC1, USP33, VANGL2, VKORC1, XBP1, YWHAE, ZMIZ2

Column: NIHMS1554664-supplement-Sup_DataSet_6.xlsx-GO_Neuron_SCZ-Unnamed_21
Genes (217): ACACB, ACADM, ACAT1, ACOT7, ACTN2, ADCY5, ADD1, AJUBA, AKAP6, ALG10B, ARCN1, ARHGEF10L, ARL3, ASCL1, ASH1L, ATP13A1, B9D1, BRIP1, BTBD9, CA2, CAMK2B, CASP8, CASR, CBY1, CCDC126, CD247, CDC42, CDC73, CDK13, CHMP1B, COMT, COQ2, CORO1A, CRB2, CTCF, CTHRC1, CUL7, CYP1A1, DAG1, DERL1, DGCR8, DHX9, DLG1, DLL3, DNAH3, DNAJB6, DNAJB9, DNHD1, DNM2, DPCD, DPPA4, DPYSL2, DTNA, DYNC1I2, ELP5, EP300, EP400, ETS1, EZR, FASTKD2, FBXO31, FBXO7, FCSK, FGF8, FGFRL1, FOXD1, GAL, GAPDH, GCDH, GFI1, GIT1, GLB1L2, GRIK5, H2AZ1, HAND2, HIP1R, HIRA, HMGB1, HNRNPA2B1, HOOK2, HOXB6, HPS5, HSD17B7, HSF1, HSP90AB1, HTR2A, IFNA14, IFNA17, IGSF9B, IP6K1, ISL1, ITPR2, JKAMP, JMJD1C, KATNB1, KCNC1, KDM8, KIAA1586, KIF1C, LMOD3, MAN2B1, MAP2K4, MAPK1, MAPK3, MARS1, MCOLN3, MECR, MED9, MEX3D, MRE11, MRPL28, MYBPC2, MYH9, MYO15A, MZT1, NAB2, NAGA, NCAPG, NCAPH2, NCOA1, NCOA3, NF1, NFASC, NFE2L1, NPR1, NSUN5, NUP98, OGDH, OPRD1, OPTN, ORMDL2, OS9, OSBPL8, P2RX7, PAN2, PBX3, PCDH15, PCDHB15, PELP1, PEX5, PKP4, PLK1, PLK4, PPCS, PPP1R1B, PPP1R8, PPP2R2A, PPP3CA, PRKAR1A, PRKCZ, PRMT1, PRMT5, PRSS3, PSEN1, PTGS2, PTK2B, RAB10, RAB11FIP5, RAPGEF3, RARA, RBFOX1, RELA, RHOA, RIF1, RIMS1, RIOK2, RPGRIP1L, RPH3A, RPS6KA2, RRAGC, SEC22C, SENP1, SEPHS1, SEPTIN3, SGIP1, SHANK1, SHOC2, SIN3A, SIPA1, SLAMF6, SLC22A7, SLC22A8, SLC25A10, SLC39A13, SLC39A6, SLC8A3, SLC9B2, SMG7, SNCB, SNTA1, SORL1, SPAST, SPPL3, SPTBN1, SPTLC2, STRA6, SUMO1, SYK, SYNCRIP, SYNGR3, TAF12, TBC1D10B, TCF3, TCP1, TFR2, TJP2, TNN, TNNC1, TOR1A, TRNT1, TTK, TTLL6, TUBGCP4, UTP20, ZER1, ZFAND2B, ZFYVE21

Column: NIHMS1554664-supplement-Sup_DataSet_6.xlsx-GO_Neuron_SCZ-Unnamed_22
Genes (212): AAAS, AADAT, ABHD5, ACADM, ACD, ACER3, ACVR1B, ADCY5, ADCY6, AGO4, AHCY, ALG12, AMDHD2, ARFGAP1, ARFGEF2, ARHGEF2, ARL3, ARPC3, ATP6V0A4, BBS4, BIRC3, BRIP1, BRPF3, CAMP, CAPRIN1, CARD11, CARD9, CASQ1, CASQ2, CCT7, CD3E, CDH1, CHMP5, CHRM3, CHRNA3, CLCN3, CLTA, CNNM2, CNOT1, CNOT7, CNTLN, CNTROB, COL5A1, CPEB1, CREB1, CRYBA1, CXADR, CYLD, CYP2D6, DNA2, DNAH11, DNAH2, DNAJB1, DNAJB6, DOP1A, DPPA3, DPYSL2, DRD5, EDN1, EEA1, EIF2B5, ELAVL1, EP300, FAT1, FIG4, FKBP1A, FLT1, FZD2, FZD3, GAL3ST1, GANC, GCNT4, GNB1, GRPEL1, H3-3B, H3C13, H3C14, HAS2, HIPK1, HNRNPU, HOXB8, HVCN1, IDO2, IFNA13, IFNA4, IGFBP5, IGSF9B, INA, INO80C, ITGA6, KDM1B, KDR, KHK, KIF16B, KIF1A, KIF3A, KIF3B, KLHL21, LBR, LDHB, LMOD1, LONP1, MACROH2A1, MAP1LC3A, MAPK1, MAPK3, MARK2, MASTL, MBD3, MED22, MELK, MFAP2, MORF4L1, MPHOSPH10, MRPS33, MYH7, N4BP1, NCKAP1, NEK4, NLGN1, NMU, NOTCH1, NRG1, NRP1, NUMA1, ODAD2, OGN, OPRK1, PAICS, PARD3, PARK7, PCDH17, PCM1, PDGFB, PEX7, PHGDH, PIEZO2, PLA2G15, PLEKHO1, PLXNA2, PNPT1, POLD3, POLG, POLR2E, POLR3C, POU2F2, PPM1F, PRMT7, PSEN1, PSMD4, PSME4, PTAR1, PTPN23, PUM3, RAD51C, RAE1, RAF1, RALGAPA1, RASAL2, RCAN1, RCOR1, RDX, RFTN1, RFX4, RHOQ, RIMS1, RNF180, RNF185, RNF212, RPA1, RPGRIP1L, RPH3A, RPL23, RPS6KA2, SET, SFXN3, SHH, SIRT1, SLC12A4, SLC17A8, SLC27A2, SLC30A1, SLC39A4, SLC5A7, SLC9A1, SLC9D1, SORL1, SOX4, SOX6, SPACA7, SPAST, SPHK2, STX1B, SULT2B1, SYT11, TACR3, TBC1D10A, TEKT4, TENT4B, TGFBR3, TMC1, TNFRSF1A, TRMT61B, TTLL11, USP22, USP36, WDR1, WNK1, WNT5A, YWHAE, YWHAH, ZW10

Column: NIHMS1554664-supplement-Sup_DataSet_6.xlsx-GO_Neuron_SCZ-Unnamed_23
Genes (199): AACS, ABCC2, ABCD3, ACE, ACOX1, ACTR3, ADCY6, ADPRHL1, ADRA2A, AGBL4, AGO3, AGO4, ALDH5A1, ANK3, AP1AR, AP3D1, ARNT, ASS1, B3GNT3, B4GALT1, BAG1, BAMBI, BECN1, CANX, CAPZA1, CBARP, CDC14A, CDC42, CDKAL1, CELF3, CENPA, CHD8, CHERP, CHKA, CLASP1, CNOT1, CNOT6L, COMT, CTCF, CUBN, DNAAF2, DNAH14, DNAJB2, DNAJC10, DNAJC3, DNMT3A, EED, EHD2, EMG1, ENG, EPHA4, EPHA5, EPHB2, ERRFI1, FNTB, FOXO1, FOXP2, GAB2, GABARAP, GALNT3, GEMIN5, GIGYF2, GRAP2, GRIA1, GRIN1, GSN, H2AC20, HERC1, HIF1A, HIRA, HPX, HR, HSPA8, IFNA17, IFT57, IGLL1, IHH, IL11, JMJD6, KATNB1, KCNG1, KCNIP2, KCTD13, KIF16B, KIF3A, KIF3C, KIT, KLC3, KMT2A, KPNA1, LIMK1, LMF1, LMOD2, LTF, MAML1, MAN2C1, MAP2, MAPK1, MAPK7, MAPT, MED21, MEP1B, MLIP, MOV10L1, MOXD1, MRPS18A, MSX1, MTAP, MTOR, MYH7, MYH7B, NFKBIA, NME1, NOS1, NPHP1, NPR1, NSFL1C, NSUN3, NT5C3A, ORMDL1, OST4, P2RX3, PCDHB8, PDCD6IP, PDGFB, PDGFD, PDPR, PEAK1, PEBP1, PEMT, PES1, PHF24, PHKB, PHLPP1, PIF1, PIH1D1, PIK3C3, PITPNM2, PNPLA3, PPP6R3, PREB, PSEN1, PTPA, PUM1, RAB5A, RC3H1, RGS8, RHOA, RIPOR1, RPGRIP1L, RPS6KB1, SACK1D, SATB1, SDCCAG8, SIRT1, SLC12A5, SLC39A12, SLC9C2, SMC6, SNAP29, SNW1, SOX9, SPARC, SPHK2, SRF, SRPK2, STAT3, STAT6, STAU1, STK11, STRA6, SUMO2, SYT4, TAF4, TBC1D2, TBC1D28, TCIRG1, TERF2, TET3, TJP2, TM7SF2, TNK2, TNKS, TOR1A, TP73, TRERF1, TRPM7, TSKU, TUT7, UBE2I, UBQLN4, UBR5, UFD1, UGP2, UNC93B1, USP13, USP40, YKT6, YWHAE

Column: NIHMS1554664-supplement-Sup_DataSet_6.xlsx-GO_Neuron_SCZ-Unnamed_24
Genes (193): ACO1, ACOT8, ACTB, ACVRL1, ADRA1A, ADRA2A, AGO4, ALDH1A3, ALDOA, AMBRA1, AMHR2, ANK3, APOA5, ARG1, ARHGEF10L, ARMC7, ASNS, ATP2B2, ATP6V0D1, ATP6V0E1, AXIN1, BCL11A, BECN1, BLOC1S1, C1QTNF4, CACNA1C, CAMK1, CAPN1, CD3D, CDIP1, CEBPA, CENPT, CETN3, CHP2, CKAP5, CNR1, CORO1B, CPEB1, CPSF1, CPT1A, CTDP1, CTNNA1, DLD, DNAH11, DNAH17, DPH6, DPYSL2, EDN1, ELOVL7, ENO1, EPAS1, EPB42, EPHA4, ESCO2, EZH2, EZR, FBN1, FCHO1, FDPS, FES, FGF8, FKBP1A, G3BP1, GABPA, GMFB, GMPPB, GNE, GRPEL1, GSX2, H2BC21, HCN3, HDAC9, HIPK2, HNRNPA1, HSP90AB1, HSPB1, IGF2BP3, IGSF9B, ILK, ITGA2, ITGA6, KCNC1, KCNC4, KCNIP3, KIF22, KLHL32, LAMA5, LAPTM4A, LEF1, LIPA, MAPK1, MED1, METTL21A, MGAT4C, MMP24, MOCS1, MSX1, MYL6, MYOG, NAT10, NBN, NFASC, NGDN, NGLY1, NNT, NPPA, NUP35, OAS1, ODC1, OTUB2, PARN, PATJ, PAX5, PAX8, PCDHB10, PENK, PEX5L, PHACTR1, PHOX2B, PIAS1, PIBF1, POFUT1, POLB, POLRMT, POMC, PPARGC1B, PPM1A, PPP2R5C, PPP4R4, PRDX6, PRIM2, PRKAA1, PTGES3, PTPRS, PUM1, RAB10, RAB40B, RANBP1, RC3H1, RHBDD1, RIMS1, RIOX2, RO60, RPS5, RPS6KA2, RSPH9, SEH1L, SENP3, SERPINB6, SETD6, SIPA1L1, SIRT1, SLA2, SLC11A2, SLC4A9, SLC8A3, SLC9A1, SLC9B1, SLC9C2, SLK, SNAP23, SNAP29, SNCA, SNF8, SNU13, SPTBN5, SQSTM1, STAG1, STARD7, STPG4, SYT6, TACR3, TAF5L, TAL1, TBC1D1, TCF20, TEKT1, TENM4, THUMPD3, TOPORS, TPR, TRIM9, TRPM3, TRPV4, TXN, UGGT2, UPB1, VKORC1L1, VRK1, YRDC, YWHAE, ZDHHC8, ZFYVE21

Column: NIHMS1554664-supplement-Sup_DataSet_6.xlsx-GO_Neuron_SCZ-Unnamed_25
Genes (187): ABCF2, ABL1, ABLIM1, ACAT2, ACOT7, ACTG1, ACTL6B, ACTN2, ACTN4, AGL, AGO2, AGO4, AKR1B1, AMFR, ANAPC7, ANK3, ANO1, APOA4, AQP1, ARFRP1, ARHGEF5, ARPP19, ARRB1, ATP6V0E1, ATP6V1A, ATXN7, B4GALNT1, B4GALNT4, BAX, BBS4, BDNF, BFAR, BMPR1B, BNIP3, BTBD1, CAMTA1, CAND1, CCN1, CCT7, CDO1, CFAP46, CHD1, CLCA1, CLDN10, COMT, CRTAM, CTSC, DCUN1D4, DDHD2, DENR, DNAH10, DNAJA1, DNM2, DNMT3A, DOT1L, DSP, DST, DVL1, E2F6, EFNB2, EIF3E, EP300, EPC2, EPHA5, EPO, EXO5, EZR, FAAP20, FERMT1, FGFR3, FMN1, FZD1, GAMT, GGT1, GLUL, GNAI3, GOPC, GPATCH1, GTF2F1, H1-10, HIP1R, HNRNPA1, HNRNPD, HRH3, IPO13, IREB2, ISG20L2, ITPR2, JMJD1C, KCNB1, KIF20A, KITLG, KYNU, LAMTOR1, LMTK2, MAP2K7, MAPK3, MAPKAPK3, MARK2, MDGA1, MDN1, MED19, MEF2C, MGARP, MIA2, MIB1, MOV10, MPI, MPL, MYLK2, MYOD1, MYOM2, NAA40, NAGLU, NFATC2, NGEF, NGF, NOS1, NSUN6, NTSR1, OXCT1, PAH, PAPOLA, PARD6A, PCDHB12, PCK1, PDE2A, PDE4B, PDZRN3, PEX2, PMVK, POLR2F, PPIE, PPP2R5D, PRDM8, PRKCI, PRODH, PSEN1, PTCH2, PTGS2, PTN, PTPRH, RAB29, RABL2B, RANGAP1, RARG, RBPJ, RELA, RNF212B, SALL1, SDK1, SEC14L2, SIRT5, SLC22A3, SLC9B2, SLITRK6, SMARCC1, SMYD5, SNCA, SPRY2, STAT3, STH, SUFU, SUN2, TANC1, TBC1D10A, TCIRG1, TJP2, TMC1, TNKS2, TRIM58, TRPV6, TTLL13, UBE2D1, USP48, UTP3, VPS35, VTI1B, WBP2NL, WDR19, WDR73, XBP1, XRCC3, YES1, YWHAQ, ZC3H10, ZSCAN10

Column: NIHMS1554664-supplement-Sup_DataSet_6.xlsx-GO_Neuron_SCZ-Unnamed_26
Genes (181): ACAA2, ACHE, ACSBG1, ACTB, ADCY2, AGL, AKAP6, APP, AQP1, ARHGAP28, ARID5B, ARMC7, ARPP19, ASPM, ASS1, ATP6V0A1, ATP6V0A2, ATP6V0B, ATP6V0E1, BCL2, BIRC2, BRD1, CAPN3, CAPRIN1, CASP5, CCL21, CCT7, CD40, CDC73, CDHR3, CFHR2, CHN1, CHRNA4, CLCA4, CLDN8, CSK, CYBRD1, DAAM1, DCDC2, DHX9, DIS3L2, DLG4, DNAH1, DNAJB12, DNAJB13, DPYSL5, DRD2, ECHDC2, EEA1, EFL1, EGF, ELOVL3, EP300, EPHA4, EPS15, ERCC3, ERLEC1, ETFDH, EVI5, EXOSC5, FBL, FGF21, FGF8, FOXO3, FOXP2, GCNT1, GIP, GLB1L3, GLI2, GLI3, GLRA1, GMCL1, GORAB, GRHPR, H3-3A, H4C16, HACD1, HELLS, HELZ2, HEY2, HMGB2, HSP90AB1, HTR1A, IFT122, ITK, KANSL2, KCNIP2, KCNK4, KDM2A, KHSRP, KNTC1, LIN28A, LPXN, MAMSTR, MANBA, MAPK3, MED8, MGA, MICALL2, MTHFD1, MTHFS, MTMR12, MYLK2, MYO3A, NABP2, NANS, NEBL, NKX3-2, NMUR2, NNAT, NRP1, NTRK3, NUAK1, OGDH, PACRG, PACSIN2, PAK5, PARK7, PCDHB4, PDE1A, PEPD, PFDN1, PIAS4, PLA2G3, PPP1R1B, PPP1R7, PPP2R5B, PRMT5, PRORP, PTPRC, RAB38, RAE1, RC3H2, RCAN2, REEP3, RFX3, RILP, RIMS1, RNLS, RPGRIP1L, RSPH9, SCD, SCN2A, SERPINE2, SHH, SIRT1, SLAIN2, SLC27A5, SLC30A1, SLC4A2, SLC4A3, SMAD2, SMAD7, SMPD2, SNPH, SP3, SPTAN1, SRC, SRF, SRR, STEAP3, SUZ12, SYNGR3, SYT11, SYTL1, SYVN1, THRA, TJAP1, TMEFF2, TNFRSF9, TOB1, TRAT1, TRMO, TRMT9B, TTK, TTLL3, UAP1L1, USP2, WDR36, XAB2, ZNF423

Column: NIHMS1554664-supplement-Sup_DataSet_6.xlsx-GO_Neuron_SCZ-Unnamed_27
Genes (174): ABL1, ABRAXAS1, ACADS, ADGRB1, AGMAT, AHCY, ALDH1B1, AP1M1, ARHGAP1, ARPC4-TTLL3, ATG7, ATP7B, AXIN1, B3GNT6, BARX2, CACNA1D, CAMLG, CBARP, CCDC62, CCT4, CCT8, CDC14B, CETP, CLN5, DNAH2, DNAH5, DOC2A, DSC1, DYNLT2B, DYRK2, EDN1, EDN2, EMX1, ENGASE, EP300, EPHB2, ERBB2, ERO1B, FASN, FGF10, FOLR1, FPGS, GFPT1, GLB1, GMIP, GNLY, GRIN2A, H3C14, HDGFL3, HIKESHI, HSPA8, HSPE1, HTR2A, IFT81, IK, IKBKB, IL6R, IMP4, JOSD1, KANK1, KANSL1, KDM4C, KDM4D, KIF21B, KIF2A, KMT2D, LFNG, LIN7B, LRRC8A, MAP3K12, MAPK1, MARK1, MARK2, MARK3, MARVELD3, MED27, MFGE8, MFNG, MGST2, MKKS, MSTN, MSX1, MTG2, NCF4, NDRG4, NEDD4, NOLC1, NOP56, NOTCH1, NUP153, OPRD1, P2RX4, P2RX7, PALM, PCBP4, PCGF5, PDCD6IP, PDGFRB, PDZD7, PEMT, PGM1, PHPT1, PI4KB, PIF1, PLA2G4C, PNLDC1, PNPLA3, POLE, POSTN, PPARGC1A, PPM1A, PPP1R1A, PPP3CA, PRDM1, PRKN, PTBP3, PTEN, PTPN2, RAB21, RAD51, RAF1, RC3H1, RCAN3, RPH3A, RPL13A, RPTOR, RUVBL1, SART3, SCYL2, SEC24B, SEPTIN4, SESN2, SGSM3, SIGMAR1, SLC26A5, SLC27A4, SLC30A3, SLC32A1, SLC6A1, SLC6A4, SLC8A3, SLC9A2, SMPD4, SNAPIN, SNRPA, SNTA1, SOX11, SPTBN1, STAT3, STK4, STUB1, SUPT20H, SYBU, SYT17, TBC1D10C, TBL2, TECR, TGFBR2, THUMPD2, TMED2, TMEM88, TP73, TRAF3, TRPC4, TRPV4, TTC8, TXNL4A, UBAP2L, UBE2O, USP5, VCP, WDR81, WRN, ZRANB1

Column: NIHMS1554664-supplement-Sup_DataSet_6.xlsx-GO_Neuron_SCZ-Unnamed_28
Genes (174): ABCB6, ACAT2, ACTR2, ACVR2A, ADAM2, ADAMTS2, ALDH1A3, AOX1, ARHGEF2, ARPC3, ARSB, ASCL1, ATG5, ATP5F1E, ATP6V0B, ATP8B1, BMP2K, BRD1, CASQ1, CENPL, CERS5, CHD3, CHMP4B, CHRNA4, CHRNB2, CLU, CORO1A, CPS1, CTNNA1, CXCL12, DMPK, DNAH17, DNAJA3, DPYD, DRD2, DUSP12, DVL1, DYRK1B, EEA1, EFNA3, EGFR, ELF5, ELOVL6, EP300, FBXO11, FOXO1, FZD3, G3BP1, GNA13, GOSR2, H2BC18, HAX1, HMBOX1, HSP90AA1, HSP90B1, HSPE1, ID4, IFT25, IFT80, INPP5D, IREB2, JAKMIP1, KCNB1, KCNC4, KIF13A, KIF17, KIF20A, KIF22, LARGE1, LGMN, LHFPL5, LIN7C, LMTK2, LPCAT2, LRP4, LRRC51, LRRK2, MACROD1, MACROD2, MACROH2A1, MALSU1, MAP1A, MAPK12, MARVELD3, MDK, MED11, MEGF10, MRGBP, MTOR, MYLK3, MYO1D, NCF4, NEURL1, NIPBL, NOCT, NPHP1, NUP214, NUP50, OLA1, PABPC4, PARN, PCDH8, PCGF3, PDE1B, PEMT, PHF2, PHOX2B, PICALM, PIK3R2, PKD2L2, PLEKHA2, POLQ, POLR2E, PPARG, PPP1R1C, PPP1R8, PRKCB, PRMT8, PSMC3IP, PTGDS, PTGS1, PYCR3, RAB28, RAPGEF3, RBFOX1, RNF139, RNF168, RNMT, RPS3, RPTOR, SCARB1, SCLT1, SCN1A, SEPTIN2, SESN2, SIN3A, SIPA1L3, SLC25A1, SLC25A20, SLC9A4, SLC9B2, SNAP29, SOBP, SOX11, SP1, SRF, STIL, STK10, STK17B, STRN, STXBP3, TAF5, TAF7, TBC1D2, TGFB1, TLN2, TMEM108, TNNC2, TRIB3, TRPC3, TSPO, TTLL7, UFD1, USP33, USP36, UTP23, VMA12, VPS18, YTHDC2, YY1, ZBTB16, ZFPM1, ZFYVE21, ZW10

Column: NIHMS1554664-supplement-Sup_DataSet_6.xlsx-GO_Neuron_SCZ-Unnamed_29
Genes (170): ABCD2, ADAM17, ADAR, ALDOA, AP2M1, AP3B2, ARL1, ASNSD1, ATP6V0B, ATP8A1, ATRIP, BBS7, BCAT2, BLOC1S6, BRSK2, CACNA1A, CACNB2, CASP8, CAV2, CDH11, CENPA, CFAP54, CHD2, CHD7, CHMP4B, CKAP5, CNN3, CTSZ, CYP2C18, DLG2, DLG4, DNAH1, DOCK8, EEA1, EFL1, EGFR, ENDOG, EPAS1, EPB41L2, EPHA5, EPHA7, FAF2, FAM161A, FKBP1A, FSCN3, GABRB1, GATA2, GATA3, GEMIN5, GHRH, GLUL, GSTO1, GSTZ1, H2AJ, H2AX, HAX1, HDAC9, HES5, HIPK3, HMGA2, HNRNPC, HPSE2, HSD17B4, IDH1, IFNA5, IGF2BP1, IL17RB, INHBA, INSIG1, ITCH, JAG1, KDELR2, KDM4E, KIF14, KIF16B, KIF20A, KIF3C, KIF5A, KLF4, LAMTOR5, MACROH2A1, MAN1B1, MAP3K13, MAPK1, MAPK3, MAPK8, MAST2, MED30, MIPEP, MMP9, MUC17, MYOM1, NFATC4, NPHP3, NRP1, NSF, NTRK1, NTRK3, NUP188, NYAP2, OAT, P2RX1, PACRG, PAN3, PARD3, PARD6G, PARP1, PDCD11, PDGFRB, PHACTR4, PHLPP1, PINK1, PLCB3, PLK1, PLTP, POLRMT, PPARG, PPARGC1A, PPP2R5E, PPP3CA, PRKN, PTK7, PTN, RAB38, RAD51, RIF1, RIMS4, RPTOR, RUVBL2, SACS, SARDH, SARS2, SATB2, SDF2L1, SEL1L, SEMA5B, SET, SETD1B, SH3GL3, SIRT1, SIRT2, SLC1A3, SLC32A1, SLC37A4, SLC8A3, SLC9A4, SLC9A9, SMOX, SOX11, SP4, SPN, ST8SIA2, STIMATE, SUFU, SUPT20H, SYBU, TADA1, TAF12, TBC1D16, TCP1, TERF1, TEX14, TNNT1, TSHR, TSPAN14, TTC21B, TYW1, ULK2, VPS11, ZNF16

Column: NIHMS1554664-supplement-Sup_DataSet_6.xlsx-GO_Neuron_SCZ-Unnamed_30
Genes (163): ABCC4, ACOT4, ACOT7, ACOT8, ACTA2, ACTR5, ADRA1A, AK3, ALDOA, ALOX12, APP, ARHGEF10L, ASH1L, ASIC3, BMPR2, CALM2, CAPS2, CAV1, CCN1, CCT4, CCT6A, CD40, CDC42, CDH5, CDK5, CDK5R1, CELA1, CES1, CHFR, CHID1, CNOT8, CORO1A, CRTC2, CTCF, DAB2, DAZL, DBH, DCAF13, DNAH7, DNAJB9, DRD2, DVL1, E2F1, EDEM3, EEA1, EGFR, EIF2AK1, ELN, EPHB1, ESAM, ETFB, F11, FBXL5, FEZ1, FRMD4B, FZD3, G3BP1, GATA2, GATA6, GBF1, GFM2, GOLGA3, GRM1, HADH, HADHB, HYAL1, IFNA16, IQCB1, KCNJ10, KCNK2, KCNMA1, KIF16B, KIF1B, KIF21B, LRP8, MAN2A2, MAP1LC3A, MAP4K2, MCRS1, MDK, ME1, MED1, MED16, MED4, MEF2C, MEX3D, MTOR, NAA11, NCOA3, NHERF1, NKX2-2, NLK, NPTX2, NR3C1, NSG1, NUP85, PDS5B, PLD1, PLEKHA1, PLOD3, POLR2F, POP1, POU1F1, PPEF2, PPM1B, PPP3R1, PRKCD, PTEN, PTPA, RANBP1, RANBP2, RANBP6, RARG, RHOC, RIOK2, RMI1, RTEL1, RUVBL1, SCN1B, SDK1, SENP1, SERPINE2, SETDB1, SGCD, SH3RF2, SHROOM3, SIL1, SLC6A4, SLC8A1, SLC8A2, SMC5, SNTA1, SPOCK2, SPTLC1, SS18, SSH1, STK4, STX10, STX12, STX17, SULT1A1, SYNGR1, SYTL3, TDP2, TFEC, THBS4, TMBIM6, TMEM175, TMEM87A, TNN, TTLL8, TXK, ULK2, UPF2, USP14, USP2, VCP, WBP11, WNT5A, YAP1, YOD1, ZFPM1, ZNF354A

Column: NIHMS1554664-supplement-Sup_DataSet_6.xlsx-GO_Neuron_SCZ-Unnamed_31
Genes (155): ABRAXAS2, ACOT1, ACSBG1, ACTA1, ADAR, AGA, AMD1, ANK3, ANKRD27, ANTXR2, AP1G1, AP2M1, ASPA, ATP13A4, ATP9A, AUP1, BRPF1, CACNA1C, CAP2, CAPN15, CARMIL2, CASP8, CAV1, CCT8, CDC50B, CDKN1B, CERS2, CETN1, CHRNA4, CIB2, CIRBP, CLDN5, CLP1, CNTN2, COMT, CPT1A, CRIM1, CSF3, CSPG5, CTTN, CUTC, DAPK1, DCAF1, DIS3L, DLG2, DNAJB1, DUSP3, DYNC2I2, EEA1, EEF1D, EFNA3, ELAVL1, EPB41L3, EPHB1, ERBB2, ESAM, FBXW11, FES, FEZF1, FGF2, FGFR1, FLRT3, FMNL2, FOXD1, GABRB3, GCDH, GLIS2, GLYR1, GNG12, H3C13, HADH, HMBOX1, HOMER2, HPCA, IFT57, INA, INVS, KAT8, KCND3, KEAP1, KIF17, KNSTRN, LAMP3, LEF1, MAN1A2, MAPK7, MARK3, MMUT, MTMR2, MYO15A, N4BP1, NDFIP2, NLK, NOG, NOL6, NOLC1, NRXN1, NSD3, NSG1, NUDT7, OPTN, OTOG, P2RX7, PARK7, PCSK9, PEX5, PFDN5, PLCH2, PLEKHJ1, POLR3H, PPP1R9B, PPP2R2B, PPP4R4, PTCD2, PYGO1, RBBP5, RBM14, RFX4, RHAG, RNF207, RPA2, RPTOR, RUVBL2, SBNO2, SCD, SKP1, SLC23A1, SLC8A1, SLC8A3, SMC4, SMG1, SNAP23, SREBF2, SRRT, SSTR5, STRC, SULT1A2, SUN2, TBC1D10A, TESC, TGFBR1, THRA, TLE4, TOX4, TRIB3, TRPV1, TTBK1, UBA3, USP22, VAMP8, WDR5, YKT6, YWHAE, ZNF451, ZNF516
